Paper: PMC5663600
Gene lists read by software from the paper's tables and supplementary files (Rummagene). Names were converted to human gene symbols, whatever the organism studied; row order is not kept.

Column: oncotarget-08-84338.nxml--Gene_name
Caption: from PTEN intact tumors in our cohort. In total, eighteen CpGs were identified (Table **3**)  Eighteen top-ranked CpG sites for classifying prostate tumors with any PTEN loss versus intact PTENGNB1BAT4;CSNK2BRHOBTB1JAK1YPEL3JAM3GDNFCALD1VAPARNF144AATP11ASEZ6
Genes (11): ATP11A, CALD1, GDNF, GNB1, JAK1, JAM3, RHOBTB1, RNF144A, SEZ6, VAPA, YPEL3
